Paper: PMC6530069 (part 3 of 3)
Source: Rummagene, which extracts columns of genes from supplementary tables. Genes are given as human symbols even where the study used another organism, and not in the table's order.

Column: 12864_2019_5802_MOESM3_ESM.xlsx-Cycling_-_Red_-_16-name
Genes (259): CKAP2, LGR5, PDZD11, RFC2, ORC1, KIF15, JAKMIP2, PCNA, IPO9, MCM5, ATAD5, CHTF8, HAT1, CENPT, NMB, CDC7, MIS18A, PNN, TMPO, CENPU, SDC3, MIS12, EME1, SMC2, TANGO2, TTK, NUP107, HMGB2, SVIP, XRCC5, SRSF10, KIF23, MCM2, AURKA, MRPS26, LMNB2, NUP43, PANK1, ORC6, HMGB1, MT-ND1, ATAD2, RPA3, POLA1, MACROH2A2, CENPL, NDC80, MCM10, TUBA1A, RAD51, NMRK2, TRAIP, USP1, NCAPD2, UHRF1, RRM1, GCSH, SGO1, RAD21, QDPR, HMGB3, SLBP, NCAPH, CENPN, BIRC5, NR2F2, RFC1, NUP155, HOXD11, SEMA3D, DNA2, MSH6, H3-7, SEPHS1, RACGAP1, IL11RA, RAD18, C15orf61, POP5, PRIM1, GINS2, PARN, MRNIP, LTBP1, GAS2, PRDX3, SELENOW, NASP, SMC4, TOP3A, NUSAP1, PEBP1, RFC3, KIF4A, INCENP, AADAT, HOXD12, ARVCF, DPYSL2, RBBP4, KIFAP3, AKR1D1, FANCL, SPDL1, CENPE, PGD, NUDT1, GMNN, HOXC10, CENPQ, DTYMK, EZH2, HAUS6, CENPH, CCNE2, CEP135, PGK1, RPA2, NUF2, TUBA3E, GATD1, VRK1, KIF18A, MAD2L1, RIF1, HMGN2, ATP1B3, DUT, H2AZ1, SCP2, TRIP13, BRCA1, CBX3, LMNB1, PRRX1, WDHD1, PLK4, HOXC11, MIS18BP1, SUZ12, CENPS, ORC4, CHAF1A, FEN1, CTDSPL2, DCK, TYMS, DEK, HOXD13, DNAJC9, LNPK, DHFR, TOP2A, PITX1, TERF1, MYH10, VRK2, HAUS1, SPOCK1, HEMK2, CLSPN, RFC5, FOXM1, HAUS8, LBR, BRCA2, CCDC171, GINS1, BARD1, SOD1, LSM8, RRM2, IFT20, CDC45, CENPC, TSSC4, UBE2T, FABP7, MECOM, CASP2, TERF2, EBF3, SELENOH, ALG8, CENPK, KPNB1, LACTB2, NCAPG, RFC4, KIF11, DIAPH3, CMC1, THRAP3, SKA3, SCG5, AURKAIP1, CENPF, MKI67, HSPA8, TFDP2, CENPW, PSMC3IP, HPF1, PTTG1IP, COL5A2, RAD54B, MGME1, LTA4H, HAND2, PARK7, NKTR, KIAA1143, PHPT1, VMA21, PARD3, FBXO5, ATP1B1, CDCA3, NSD2, PRIM2, KIFC1, TK1, DKK3, BID, CDK5RAP2, H1-10, EXO1, CIP2A, TUBB2A, SUMO3, ODR4, MCPH1, BAZ1B, CHEK1, KIF2C, KNSTRN, DCTD, MCM6, PSIP1, MCM3, UBA2, SIVA1, CBX5, LSM3, PBK, SPC25, CLTA, MBD3, ZFHX3, HELLS, MYBL2, ADH5, CPAP, SUV39H1, RPA1, SMS, FUS, CEP44, CENPI

Column: 12864_2019_5802_MOESM3_ESM.xlsx-Joints_-_Skyblue_-17-name
Genes (88): MAB21L2, CHRDL2, FIBIN, MAPK9, SERPINE2, CD24, PDZRN3, KMT2E, PAPSS1, ST6GAL2, MDK, PSD3, DUSP1, ETV1, EPHA7, ACBD7, JPH1, SOX5, BMPR1B, LRIG3, SOX6, CAB39L, FHL1, SOX9, RCAN1, ASB5, FRMD1, DEF6, DHRS3, INHBA, ATF3, CREB5, IL1RAP, MAP1LC3C, IRX1, SLC6A2, BOC, CDON, TGFB2, CAVIN1, MMP16, FEZ1, EZR, LGALS3, CHGB, SPON1, GPC1, CPE, PMP22, CDKL2, GALE, FABP3, STC2, MGAT4A, TIMP3, NRXN1, COTL1, SULF1, COL9A2, VCAN, COBL, SLC16A3, PTP4A1, SMARCA2, ATP2B1, SPON2, PIEZO2, GDF5, FGF10, TIMP4, COQ8A, SDF4, ALDOC, EPS8L2, TRPS1, TSC22D1, MME, JUN, ARHGAP20, WWP2, CCDC80, SH3BGRL, ELK3, SLC2A1, LDHA, TCF24, KCNA4, OTUD7A

Column: 12864_2019_5802_MOESM3_ESM.xlsx-Leukocytes_-_Gray_-_18-name
Genes (144): ATP6V0B, FOS, MERTK, ABHD12, ARPC3, CTSZ, GUSB, SAT1, SMAP2, ATP6V1B2, PTPRA, PTPN6, PLEK, ARIH2, CAPZA1, DEF6, RAP1A, HMOX1, ELOF1, SH3BGRL3, LSP1, CARD9, SLC9A9, ARHGAP15, SLC7A5, DSTN, GNAI2, EIF2B4, SELENOP, ACTB, IRF7, ENTPD1, BAG5, ASAH1, AP2M1, RAB8B, FABP3, ARPC5, CTSB, PPDPF, INSIG1, RBPJ, ITSN1, CTSH, RESF1, CTSS, AGPAT3, CD74, CTSA, TNFRSF1B, PLPP7, STK10, DCLK3, LAMP1, ARPC2, RASSF2, MTSS1, CORO1C, RTF2, SLC43A2, EFHD1, RAB31, S100A6, LYSET, LGMN, TBC1D14, CLTC, GSDMA, IFI30, CLU, MFSD1, CYRIA, CNDP2, ADCY7, ARHGDIA, LAPTM5, ATP6V1A, GNG5, ITGB5, TGFB1, ARID3A, TMSB4X, COTL1, TNFRSF21, SERINC3, RGS19, EPS15, PAK2, ARPC1B, MS4A4A, SRI, TNFRSF1A, OAZ1, TMEM268, TCIRG1, IQGAP2, PSAP, SWAP70, TUBA4B, DNASE2B, B2M, HEXA, TBC1D12, AKR1B1, ASS1, SLC2A14, NRK, CD47, CYTH1, CH25H, CYB561A3, BKGD, SLC40A1, CYRIB, FTH1, PLA2R1, PTGDR, CANX, TAP2, RUBCNL, NPL, LCP1, GPX1, ATP6V0C, BHLHE40, ACTR2, SLC37A2, ACTR3, LYN, IL6R, NPC2, LTA4H, SNX5, ARPC4, RAB5C, SAR1B, TF, DHRS7, CTSD, M6PR, UBASH3B, PTPRC, CD2AP, ATP6AP1

Column: 12864_2019_5802_MOESM2_ESM.xlsx-Mesenchyme_-_Red_-_1-name
Caption: using finer-tuned clustering parameters, we did find additional sub-populations with distinct transcriptional signatures (Fig. **2**)  Genes with enriched expression per cell population in sample HH25. Genes enriched in the different cell clusters, calculated to be differentially expressed between each cell cluster and the rest of the cells in the sample. p_val: originally calculated p value; avg_logFC: average log fold-change relative to the rest of the cells; pct.x: percentage of cells in the focus cluster expressing the gene; pct.rest: percentage of cells in the rest of the clusters expressing the gene; p_val_ad: p value adjusted for multiple testing; cluster: cluster number in the main text and figures; gene: ENSEMBL gene identifier; name: gene symbol, or name when available; enrichment: ratio of pct.x: pct.rest. (XLSX 153 kb)
Genes (544): NDUFB8, HNRNPDL, IFT20, IMMT, EIF4A3, ZNF423, HSPA9, TOMM7, HSPE1, TIAL1, SELENOH, ANAPC16, WDR3, HNRNPA3, PPA1, PBK, DEK, RFC2, NPM3, NHP2, INCENP, MRPS11, ST13, LSM6, SNU13, NDUFB5, ADSS2, GEMIN2, DLGAP5, COPS3, RANBP1, MCM5, SMC5, GNL3, FMC1, MRPL9, FAM162A, LARP1, SERBP1, ABCE1, CCDC86, RAB8A, CNBP, PCBD2, NUDT1, EIF4G2, HNRNPH1, TCERG1, MICOS13, SRSF6, PTPN11, RAD51, FTSJ3, FANCL, KPNB1, RAD21, CBX1, SMARCA5, MRPS31, SRSF11, SNRNP27, PDIA4, PCDH18, U2AF1, HOXD12, CENPX, CCNB2, YWHAH, ATP5MC3, FLAD1, DHX15, NAP1L1, PPP2R5A, HSPA4L, DPYSL2, ZNF326, MRPS26, HSPH1, DDX27, MRPL17, LAP3, CENPF, PALD1, ANP32B, USP7, SINHCAF, WIF1, POLE3, ATP5MK, EZH2, ERH, RRP15, FBXO22, PSMG3, SMARCC1, C11orf58, NIP7, CHAF1A, RBM25, SMC2, EIF1AY, FKBP1A, MRPL41, PRRX1, PCLAF, CYCS, UCHL5, NOP16, APCDD1, PTPMT1, TUBA3E, ACAD9, FKBP4, LTO1, PCNA, EIF5, BRD7, ATRX, TAF15, COX7C, PALM2AKAP2, KIF20A, ILF3, HMGB3, NDUFB6, SFPQ, PAK1IP1, HNRNPU, THRAP3, POP5, RRM2, PLCG1, HELLS, HSP90AB1, RBBP6, ATF4, SNAPIN, ACTR6, LSM8, MRPS18C, CDK5RAP2, YBX1, SNRPE, NUDC, TMPO, SUMO3, NDUFV3, CCT6A, WDR5B, FKBP3, NDUFA1, DNAJC19, RTN4, HSPA8, KNSTRN, SP3, BYSL, GCSH, LMF2, BIRC5, IWS1, MSH6, MRPL24, EBNA1BP2, HNRNPH3, BAZ1B, CCND1, BCCIP, DNAJA2, ASPM, AHSA1, CDCA3, YWHAE, RNF122, DNAJC7, NDUFA8, ATP5F1B, TPRKB, ESF1, SYNCRIP, PCNT, NUTF2, SMS, FUBP1, CHCHD2, PAICS, AIFM1, TUBA1A, PGK1, YTHDF2, NUSAP1, TGS1, METAP2, NOC2L, UQCRH, GNAI2, MCTS1, SMARCE1, DNAJC9, TIMM13, RAD18, DNAJA1, MRPL23, MED28, NOP58, CENPK, CKAP2, HDDC2, YWHAB, SRSF1, MRPL40, MSX1, LSM5, LRPPRC, MRPL51, DNAJC8, RRP1B, TFDP2, NDUFB2, MRPL32, HOXD13, CCT8, MT-CO1, PSMA3, DUT, PSMD2, NAT10, CCT4, RPS29, HP1BP3, TARS1, FERMT2, NASP, EPB41L2, USP1, SYNE2, UBE2G2, NOL9, MRPL35, DHFR, SSBP1, MRPS21, CENPS, PREB, IPO9, SET, UBE2C, CHP1, SLC16A1, RSL1D1, PPP1CB, PTBP1, CHURC1, CDC5L, PDAP1, KIFC1, TSN, EIF3J, CCAR1, TPR, LYAR, ELOF1, LLPH, TCOF1, SNRPD3, POLR2L, HNRNPA2B1, PIN1, WDR55, HPF1, KIFAP3, MTHFD1, USP22, MTRFR, SNRPA1, CANX, PRDX3, QDPR, RPA3, UQCRQ, BRCA1, SRSF7, MKI67, CCDC59, ROMO1, MT-CO2, ZCRB1, LSM3, EIF6, NOP56, PSME3IP1, CBX3, RPA2, TOMM6, C1QBP, MOCS2, FUS, LNPK, XPO1, ILF2, MRPL33, HMGN2, TPM2, TIMM17A, EIF5B, GMNN, LAMTOR2, RDX, PSMD1, KIF4A, RBBP4, NOP2, DDX46, TXN, CHD7, KLHDC4, ZC3H15, RRP9, MRPL14, NDUFS6, MRPL3, ALDOC, ACLY, RSRC2, MCRS1, MRPS5, SRP9, JARID2, CCT2, PUM3, HSPD1, BTF3L4, UQCR11, SRSF3, SAFB, U2SURP, HNRNPAB, HDGF, ATP5IF1, CHTF8, PSMA7, BMS1, SIVA1, MRPL18, DHX38, NDUFC2, RBM19, AURKA, TBCA, SNRPG, SKP2, SRRM1, UBTF, WDR77, ALYREF, PNN, GOT2, COMMD3, MRPL27, DHPS, DYNC1H1, TAX1BP1, PIN4, RPL35, EIF2S1, PKM, LSM12, MDH2, CSNK2A1, RFC1, TYMS, PTGES3, TARDBP, TUBB, NDUFA2, KARS1, RPN1, IPO7, TCP1, SEM1, BOD1L1, DDX1, XPOT, RFC5, HSPBP1, AKAP12, EMC6, TCF12, USP10, MCM2, ADI1, RBM39, CD320, UCHL3, RFC4, NONO, CDC20, MPHOSPH10, PPIG, KGD4, CDV3, SSRP1, BUB1B, DYNLL1, ATP5MC1, MRPS12, THBS4, LMNB2, PSMD7, LIMD2, DBI, MRPL28, CENPH, RWDD1, ATP5MG, RAN, NUCKS1, PPIL1, EI24, UQCR10, PARP1, GJA1, SF3A3, PRPF40A, ATAD3A, TIMM10, FEN1, CCT3, PPID, CWC15, DNAJC2, UHRF1, PPP1R2, RPL29, POLR2F, SPAG1, MRPS23, CISD1, SNRPF, TPX2, LBR, SRSF10, TKT, MIF, NUP85, HMGB1, CCDC12, LUM, ZNF207, HOXA13, MARCKS, NDC80, POLR1D, ERGIC2, ATP5MF, HSP90AA1, PTP4A2, PSIP1, DNTTIP2, RPS21, NAP1L4, NDFIP1, NDUFA11, ANP32E, RRM1, LDHB, NUDT16L1, HOXD11, TIMM8A, DNMT3B, EIF4H, NUP37, CENPT, TRA2B, NUCLEOLIN, OST4, HYPK, NDUFA5, SON, NUF2, PGAM1, SNRPD1, PSMD12, MDH1, MRPL58, BMERB1, SNRPB, RIF1, EIF5A2, DENR, TIMM23B, TWNK, ODC1, CENPV, ZC3H13, MCM6, HACD3, TMEM141, OTUD6B, NEMF, CACYBP, SUGT1, CDK1, NDUFAF1, AKR1D1, GSPT1, MYBBP1A, CRABP2, FDPS, RPS2, NDUFA6, CFDP1, AURKAIP1, TPI1, PRELID1, CA9, WNT5A, HAT1, ERLIN2, EIF4EBP1, HMGB2, H2AZ1, PHF14, CCT7, COX6A1, RWDD4, DDX24, NCAPH, CEBPZ, TEX10, SMC4, PFKP, MBD3, KIF26A, TOP2A, MAD2L1, MTIF2, SLIRP, CDCA7L, HAUS6, TOMM5, CCT5, SPC25, C12orf57

Column: 12864_2019_5802_MOESM2_ESM.xlsx-nsCT_-_Maroon_-_2-name
Genes (27): GNG5, DCN, FGF18, MEOX2, NKD1, MTX2, COL5A1, ALLC, SCP2, OAF, MFAP2, LRRC17, SAT1, PCBD1, NDNF, COL1A2, TCF12, ZFHX3, LRIG3, ANOS1, ZFHX4, MICOS10, TGFB2, NBL1, HIC1, NR2F2, NCAM1

Column: 12864_2019_5802_MOESM2_ESM.xlsx-Blood_-_Gray_-_3-name
Genes (44): DHFR, ACTB, ARF5, BTF3, SF3A2, EIF4E, RAN, PFN2, SLC25A6, UBE2I, MT-ND2, MPHOSPH6, PPP1CA, SNRPA1, CAPZB, EIF3E, NACA, STMN1, TMEM50A, PSMB2, CRABP2, FABP7, UBC, EIF4A2, SUMO2, CIRBP, HBE1, CNBP, PCNA, HSBP1, SUMO1, COMMD5, DSTN, TALDO1, ACP1, HBZ, ARPC1A, SLC25A3, TUBA1A, POMP, UBE2S, TUBB2A, TMSB4X, ERH

Column: 12864_2019_5802_MOESM2_ESM.xlsx-Chondrocytes_-_Blue_-_4-name
Genes (76): TPT1, MRPL13, IGFBP2, PNRC1, FAU, EIF3H, RPL3, RASL11B, RPL36A, SNAI1, MT-CYB, MT-ND1, DICER1, NFIB, EIF3G, COL2A1, CALD1, EEF1D, PITX1, SALL1, MATN4, COL5A1, NDNF, JUN, CNMD, RPL10A, EIF3K, UBA7, GLO1, TSPAN6, TSC22D1, VCAN, PFDN4, MDK, IP6K2, CYTL1, TGFBI, SOX8, EIF3E, H3-5, NACA, LY6E, PTN, ZNF593, PPFIBP1, SDCBP, COPZ1, CD24, ESD, PSAT1, VIM, MT-ND6, FRZB, RPS20, MT-CO3, RPL7A, FBLN1, RPL11, PMP22, COX4I1, TCF7L2, MARCKSL1, RPL32, COL9A1, BTG1, MMP2, SOX5, DCN, RPL9, LRIG3, CDH11, CCDC80, RPL7, COL9A2, COTL1, MFAP2

Column: 12864_2019_5802_MOESM2_ESM.xlsx-Distal_-_Yellow_-_5-name
Genes (100): PHF21A, DUSP6, CHP1, PPIC, HOXD11, CDCA7L, RELN, TARBP1, MSX1, RPL22, RPL36A, DPY19L1, RPS23, SHH, RPL27A, RPL26, STOM, LHX2, CHRDL1, COX7C, CYP51A1, CHST14, BAMBI, PCNA, GPC3, DENND1A, ATP5ME, RPL23, VEGFD, DACH1, RPL9, SMC2, RPS20, HOXD13, RPS15, UNC5B, RPS8, EFNB1, RPL37, RPS29, AKAP12, RPS10, RPL13, PCP4, ANGPT2, TOMM20, DAAM1, QDPR, AGPAT5, GALNT9, RPL12, RPL30, CDH2, MSX2, RPS25, SERPINI1, RPS17, RPL32, NDFIP1, GNPDA1, WFDC1, TWIST1, RPL37A, BMP2, RUNX1T1, WNT5A, RPL29, RPS14, RPS6, AURKA, RPLP1, HOXC11, TAX1BP1, HOXD12, CENPF, RPL19, ZEB1, THBS4, RPL34, HOXA13, NEK6, AKR1D1, CTBP2, RPLP2, EPB41L2, SOX5, EVX1, TFAP2A, APCDD1, SAMD12, TFAP2B, PPFIBP2, GALNT1, RPL7A, SLIT2, RPS24, RPL31, PHLDA2, RBM34, PIP4K2A

Column: 12864_2019_5802_MOESM2_ESM.xlsx-Muscle_-_Black_6-name
Genes (72): FBXO22, RPS27L, EIF3J, ANXA6, MEOX1, PARD3, RPS29, PKM, SNU13, SLIRP, CHURC1, HSPD1, MYF6, HOXC10, NPM3, NOP16, EYA1, MDK, RRAGA, RPS12, RPL36A, GNG5, CCT4, CFL2, NMRK2, PITX2, FRAS1, HOXC9, RPS20, ACKR3, LYAR, ANXA5, HSPH1, INTS13, CCT6A, STMP1, NELL2, TGFB2, HYPK, NOL9, RBM24, PENK, GNG11, FGFR4, CKB, ARHGAP11A, S100A6, BAG3, SLC25A4, CDK6, SELENOH, RCN2, SLIT1, PPIF, TUBB6, NES, SNRPG, HSPA8, UQCR11, TIMM10, EIF5A2, TOMM7, RWDD1, FREM1, ALDOC, TFRC, METRN, PSMC3, TMEM35B, PDGFA, TMSB15B, TCF15

Column: 12864_2019_5802_MOESM2_ESM.xlsx-AER_-_Dark_purple_-_7-name
Genes (55): PGLS, TUBAL3, RSPO3, CTNNB1, GLCCI1, CD99, CYP26A1, NET1, RAB7B, TOMM7, TBC1D14, TERT, EPHA1, MFGE8, PODXL, ARID3B, CLSTN1, PHLDA2, RORA, CPM, FZD9, GNMT, BMP4, CALML4, ECM1, KIT, RPL5, GJA1, RPLP1, DBX2, ATP1B3, CPZ, NSG2, CKS2, ELOVL5, GNG5, SCN9A, RPS12, PPIC, PTPRF, CSRP2, FGF8, WASHC2C, RPL37, LTBP1, PYGL, MOXD1, SPARC, TPH2, TOX3, NAPEPLD, MSX2, BTG1, ELOVL6, CADM1

Column: 12864_2019_5802_MOESM2_ESM.xlsx-Skin-_Purple_-_8-name
Genes (212): ALCAM, PPFIBP1, RPS24, RPS8, RPL36A, GNG4, COL5A1, RPS15, CUX1, BTG1, ARVCF, LAMB1, RPL7A, PDGFA, KICS2, BZW2, FABP3, BSG, RPL15, RPS27A, TFAP2A, TMSB4X, SLC25A6, ANXA2, DYNLRB1, ATP1A1, FERMT1, SVIL, EIF3K, GNG5, SEMA3D, HSD17B12, RPL26, TSPAN13, RPS4X, TXNDC17, F3, PKP4, KRT18, HEXB, RPS14, OXCT1, ITGB5, PTS, FN1, RPL37A, AHCY, RPLP1, RPS6, CASP6, RPL4, MT-ND3, SMIM19, RPL9, ZNF706, TMSB15B, HOXC9, SP8, RPS15A, P4HB, ITM2A, MAP7D2, IGFBP2, TPM3, CST3, CDH3, GPC4, PGLS, RPS26, ITGB1, HSPA2, SOSTDC1, LDHB, MYH9, RPL27A, RPS17, RPL13, LDAF1, ITPK1, POFUT1, ATP2B4, WLS, DCN, TPT1, RPS23, NET1, TJP2, ARID3A, RPL12, MYL12B, EGFR, DLX5, TMEM254, MBP, BDH1, SH3BGRL3, MT-ND1, RPL10A, ACTR3, RPL8, WNT6, DST, MDK, RPL28, DSP, GPC1, STMP1, CTNNB1, CLDN1, AP1S3, CKB, MPZL3, KANK1, RPL22, RPIA, RACK1, RPL10L, RPL37, GABARAP, APLP2, TOMM7, CLDN3, SURF4, INPP5A, PLOD1, JUP, CLSTN1, RPS13, RPS20, KRT19, DERL1, RPS29, GPX1, RPS10, MYL9, LIFR, KDELR2, IRF6, RPS12, RPL34, ZNF593, PTPRF, COL14A1, RPL32, TPM1, NREP, ADAMTS17, RPS21, ECRG4, MT-ND6, RPL30, COL2A1, HYOU1, RPS27, STMN1, EPCAM, RPS25, EEF1A1, CD151, POGLUT1, RPL23, BBIP1, ATIC, EMC1, YIPF3, PIGK, CXCL14, COX17, CD99, TMEM256, ITM2B, EMP2, EMX2, URM1, FGFR2, FTH1, DHCR24, SPARC, KHDRBS3, EDF1, EMILIN2, TUBB2A, S100A11, GBX2, RPL31, RPL29, RPS3A, VCAN, SEMA5A, SEC61G, ACTN1, RPL36, RPS16, CLN6, ESRP2, COL17A1, ACTB, RPL23A, DCDC2, GPI, PRELID1, RPLP2, SLC30A5, PHGDH, EIF1, RPL5, RPS7, FAU, IFT46, PKM, HOMER2, C18orf32

Column: 12864_2019_5802_MOESM5_ESM.xlsx-Black-altName
Caption: co-expression modules, each designated by a color (Fig. 3a). Final module sizes ranged from 1**5**  Co-expression modules and their genes. Genes part of the different co-expression modules. nodeName: ENSMBL identifier of the genes part of the module; altName: gene symbol, or name when available; membership: membership to the module. (XLSX 51 kb)
Genes (35): NINJ1, SPP1, TNFRSF1B, FOS, LAPTM5, ENTPD1, RESF1, CTSS, ASS1, LCP1, TF, IFI30, MS4A4A, CFH, DCLK3, SLC40A1, PTPN6, B2M, STK10, PLA2R1, PTPRC, PLEK, ELOF1, RASSF2, SAT1, HMOX1, LYN, DNASE2B, SNX5, FABP3, INSIG1, FTH1, CD74, C4A, SELENOP

Column: 12864_2019_5802_MOESM5_ESM.xlsx-Blue-altName
Genes (100): ABLIM1, AMY1A, STON2, SSX2IP, SP8, KRT18, KIAA0408, RASAL2, PDGFA, TEKT5, FGFR2, F3, PARP16, ALCAM, HOXC9, RASSF9, EMILIN2, CNTN1, DBNDD2, MAPK13, DST, CDCP1, DCDC2, PLBD1, FBLN1, COMT, BRINP1, MAP7D2, KHDRBS2, EPCAM, FHDC1, PLEKHA7, TP63, PTGS2, LAMB4, MAP7, DSP, CLDN1, ANXA2, KTN1, ANXA1, HSPA2, MBP, PHYHIPL, CALML3, ARHGAP22, VIT, COBLL1, BNC1, S100A11, ECM2, FNDC1, SMOC2, COL14A1, NR0B1, KANK1, KRT222, DENND2C, HOXC8, PKIB, ARAP2, HOMER2, SPTSSB, EGFR, TEX47, G0S2, CAPNS2, ITGA2, SCEL, PKP4, ATP1B1, CA10, TSPAN13, NFKBIA, GPC1, PLEKHS1, COL17A1, VGLL1, PPL, RPLP1, CXCL14, KRT19, PRLR, ESRP2, JAG2, KRT17, ADAMTS17, SVIL, BLVRA, CDKL2, PIK3R1, NAPEPLD, WNT6, EMX2, MTCL3, NREP, EMP1, HACD4, EZR, SYNPO2

Column: 12864_2019_5802_MOESM5_ESM.xlsx-Brown-altName
Genes (83): PLVAP, F10, CD99, PDE4B, F2RL2, PHLDA2, CAVIN2, FLT1, RHOB, CCDC88C, LFNG, DIPK2B, ACTB, PODXL, CA2, DUSP1, PLK2, SGK1, CD93, EGFL6, HHEX, CD34, DLK1, TEC, GYPC, SNX20, RARRES1, AMN, SH3KBP1, PLEKHO2, TNFAIP2, CXCR4, TFPI2, RCSD1, FILIP1, JPH1, ARL11, LMO2, STAB1, HOXB7, TFPI, TCIM, ICA1, ARID3A, VWF, DOCK9, COL4A2, ELK3, GNG11, COTL1, UPP1, LIMCH1, TMSB4X, RASGRP3, CAVIN1, INF2, EPAS1, RAMP3, FABP5, PLXND1, FAAH, NRP1, RGS3, GJA4, TM4SF18, MTSS1, IFITM3, ELMO1, MEF2C, RGS2, S100A13, NKAIN4, RAMP2, ITGA9, COL4A1, TUBB6, MYH9, GCOM1, PRNP, CDH5, EGFL7, TGFBR2, GATA2

Column: 12864_2019_5802_MOESM5_ESM.xlsx-Darkgrey-altName
Genes (23): DKK2, DMRT2, THY1, DAB2, PHEX, NPY, NPR3, MXRA8, PTX3, TWIST2, AQP1, MAB21L1, CRISPLD2, GLT8D2, MYLK, CORIN, DCLK1, SLITRK4, EYA4, ADGRG6, ANO5, RGS22, NDST4

Column: 12864_2019_5802_MOESM5_ESM.xlsx-Darkgreen-altName
Genes (23): SCP2, NBL1, BDNF, KIFAP3, LMX1B, CEP290, DACH2, PRRX1, FSTL4, CCDC88A, HOXD12, FHOD3, PCDH10, RFC1, CDCA7, ALLC, TCF12, AKR1D1, ZFHX3, ZFHX4, PARD3, MKX, GAS2

Column: 12864_2019_5802_MOESM5_ESM.xlsx-Green-altName
Genes (49): NCAPH, MKI67, HJURP, ARHGAP11A, KIF15, CDK1, SMC2, CENPW, H2AZ1, KIF20A, SMC4, NDC80, BUB1, UBE2C, INCENP, PTTG1, CENPE, TACC3, TUBA3E, CENPF, NUSAP1, TOP2A, TUBB, PBK, BUB1B, TTK, AURKA, KIF2C, TPX2, ASPM, HMGB1, HMGB2, NUF2, BIRC5, KIF11, HMGN2, KIF18A, HMMR, CCNB3, RACGAP1, DLGAP5, CKAP2, CDCA3, GTSE1, FBXO5, KPNA2, SGO1, SPC25, CDC20

Column: 12864_2019_5802_MOESM5_ESM.xlsx-Magenta-altName
Genes (27): MSX2, GPC3, WNT5A, FGF13, MSX1, BAALC, THBS4, CAMKK1, EPB41L2, NEFM, PRICKLE1, BCAN, DACH1, OLFML1, CHP1, GALNT9, ANGPT2, KIF26A, TFAP2B, PLCB4, ANKRD26, DLX5, LUM, CCND1, LHX9, PCP4, TFAP2C

Column: 12864_2019_5802_MOESM5_ESM.xlsx-Midnightblue-altName
Genes (15): CSRNP3, C12orf75, MAFB, TBX3, DLX6, TESC, TRAF3, TGM2, ISL1, CHODL, TIMP3, GRIA2, STMN2, TBX2, SLC16A9

Column: 12864_2019_5802_MOESM5_ESM.xlsx-Olivegreen-altName
Genes (11): SNAI2, KIAA1210, NSG2, TMEM26, POSTN, SNAI1, ARID5B, SYNE1, MYOF, ID2, CYP26A1

Column: 12864_2019_5802_MOESM5_ESM.xlsx-Orange-altName
Genes (19): RDH10, OSR1, PDGFD, ADAM10, ALDH1A2, AQP9, ENPP6, LAMA4, FZD4, RARB, CST3, GALNT1, CXCL12, SDC2, ADAMTS1, AKAP12, DHRS3, MDK, BMP2

Column: 12864_2019_5802_MOESM5_ESM.xlsx-Pink-altName
Genes (31): LGR5, LRRCC1, CCNE2, ARHGAP18, CLSPN, CNTRL, SLBP, PCNA, UHRF1, TUBA1A, INTU, HOXC11, SLK, CPAP, SYNE2, WIF1, CCDC59, MSH6, POLQ, HSP90AA1, UBC, RRM2, HAS2, CDK5RAP2, UBB, HAUS1, STMN1, CENPK, AATF, NASP, ATAD5

Column: 12864_2019_5802_MOESM5_ESM.xlsx-Purple-altName
Genes (23): DCN, PCSK5, EBF1, MAB21L2, COL3A1, LBH, NICOL1, MAF, AMHR2, ARPP21, TCERG1L, KCNJ2, PCDH9, TPM1, EPHA3, SLC25A21, SALL1, FILIP1L, SERPINF1, PCDH11X, ABI3BP, BMPER, COL1A2

Column: 12864_2019_5802_MOESM5_ESM.xlsx-Red-altName
Genes (42): SOX5, IL16, LGALS3, RAB3IP, SOX9, APBB1IP, PAPSS1, SORBS2, MATN4, CHRDL1, BMPR1B, COL11A1, FGFR3, ANXA11, COL9A3, UBA7, NINJ2, THBS1, FGFRL1, PLAC9, FGFBP2, COL9A2, FRZB, NKX3-2, CNMD, PAPSS2, ACBD7, SCIN, CYTL1, ACAN, COL9A1, WWP2, MATN1, SERPINE2, SOX6, PTN, EPYC, COL15A1, ARSH, CCDC80, SNORC, COL2A1

Column: 12864_2019_5802_MOESM5_ESM.xlsx-Tan-altName
Genes (22): GAP43, TNMD, COLEC12, PITX1, ADAMTS3, COL22A1, CRISPLD1, APCDD1L, EBF2, FN1, HIC1, TSHZ1, ALDH1A3, TSHZ2, WNT11, RSPO3, ANGPT1, TMEM196, MMP2, MXRA5, EBF3, LSAMP

Column: 12864_2019_5802_MOESM5_ESM.xlsx-Turquoise-altName
Genes (182): CCN1, RLBP1, CCN2, COL27A1, DEF6, PCDH18, BCAS1, SLN, TGFB2, SEMA3D, ATF3, MYH10, OTULINL, ANOS1, RRBP1, SEMA3C, FAM114A1, GOLGB1, IL20RA, CCPG1, MBNL2, KIF26B, TCF7L2, KLF2, CALD1, CREB5, SPON1, TNC, VCAN, MOB2, NRXN1, RUNX2, DENND3, RUNX3, LMO3, SULF1, ASB5, ANGPTL1, PTHLH, NWD2, PXDC1, KCNK5, ERBB3, TRPS1, TMEM47, CAB39L, SCN9A, TNFAIP6, FHL1, RIMS2, MMP16, TESK2, LTBP1, TCF24, MYO10, DIPK1C, IL1RAP, TAGLN, TSC22D1, OTUD7A, SFRP2, PDZRN3, KIF25, CUX1, FRMD4B, PLPPR1, CTTNBP2, IQGAP2, MGP, CDK6, ETV1, ERMN, RHOC, SLC38A3, SPTBN1, NPAS3, SCUBE1, GNG4, SLC16A3, PLAAT1, TRABD2B, USP6NL, ETS2, GRAMD1C, FSHR, GCC2, SCG5, IRX1, SMAD4, LRIG3, CSRP2, ELFN1, KIF21A, CSGALNACT1, MOXD1, NDNF, BAIAP2L1, PGM1, KCNA3, SPON2, JUN, NCAM2, ATP10A, NRIP3, PIK3AP1, PSD3, LIFR, LMO7, VAV3, COL5A1, RCAN1, UGP2, TMEM100, NET1, SIM2, MGST1, RHOBTB3, PIEZO2, RAI14, FGF10, CHST11, DMD, OAT, CHRDL2, CDH4, FOXP2, DICER1, LPL, SGK3, EGR1, CA8, SCD5, MIA3, GOLGA3, PPIB, HTRA3, MXD4, SDC3, EPS8L2, ANK3, SOX8, CCK, AKAP9, ARHGAP20, AFAP1, GJA1, COBL, PSCA, LMO4, INHBA, PMP22, NEDD9, GLT1D1, ADAM12, HPGDS, COQ8A, ECRG4, RERG, STC2, RASL11B, PHYHD1, SMARCA2, ATP2B1, TIMP4, GDF5, FIBIN, C17orf67, LRRC17, UBL3, ZNF385D, CD24, SLC6A2, DACT2, MGAT4A, NQO1, MAP1LC3C, LDHA, CHGB, TIPE3, DAAM2, TMT1A, METRNL

Column: 12864_2019_5802_MOESM5_ESM.xlsx-Yellow-altName
Genes (52): MAP1A, CCDC142, RAPSN, CNR1, PENK, MYOD1, FRAS1, NRXN3, PALMD, WIPF1, CAMK2A, SRL, HSD17B7, CACNG1, MYL4, CRIP2, BHMT, ALPK3, GSTT1, RBM24, SLC4A4, MYL1, WNT16, ZBTB18, CHD7, CHN2, MYF6, CASS4, TRIM54, ACTA1, TNNC2, GLIPR2, NEXN, NES, KLHL41, GADD45G, ARHGAP24, LIN28B, CKB, FHL2, TNNT2, USH1C, TNNI1, ACTN2, CCDC170, EYA1, ACTC1, MYOG, PITX2, CEP162, CELF2, TNNI2
